Paper: PMC10838329
Gene lists read by software from the paper's tables and supplementary files (Rummagene). Names were converted to human gene symbols, whatever the organism studied; row order is not kept.

Column: 41598_2024_Article_53461.nxml-Table_2-Case
Genes (11): TUBA1A DEPDC5 LRP2 CYP21A2 KANSL1 ARID1A G6PD KCNH1 CDK13 PRRT2 GJB2

Column: 41598_2024_53461_MOESM1_ESM.docx-4-Gene
Genes (110): ANOS1 FGFR2 MEF2C CYBB KCNQ2 LRBA MMUT PKD1 DYNC2H1 OCRL SLC3A1 XPA HRAS KCNA1 ZC4H2 CLDN16 SHANK3 IDS AGXT CYP21A2 TYR STXBP1 KIF1A DYSF OBSL1 BCS1L GLI3 SUOX G6PD DUOX2 ATP7B BCKDHB KRT5 HECW2 DGUOK FGFR1 AR BTK NSD1 HNRNPU ZEB2 PRRT2 PIGN PCDH19 MECP2 MMACHC APTX BSND COL4A4 SMARCA2 NFIA SRD5A2 PIEZO2 DIAPH1 ELANE FERMT1 GRHPR ADNP CACNA1A NIPBL ABCD1 TSC2 SLC13A5 SOS1 ORC1 HPGD SLC12A3 SOX9 CREBBP EXOSC3 SF3B4 TFAP2A SCN1A NLGN3 CHD7 TPP1 DEPDC5 EIF2AK3 OTC GRIK2 RPL5 DMD PTPN11 CRLF1 BRPF1 IVD PPP3CA SETBP1 DDHD2 SCN8A FBN1 RYR1 ACADSB TH GCDH CFTR KCNB1 DCLRE1C SCN2A ACAN COL4A1 COL2A1 DYRK1A EBF3 DNM1L EP300 PCNT SLC25A20 BCHE HOGA1
